Paper: PMC5833785
Source: Rummagene, which extracts columns of genes from supplementary tables. Genes are given as human symbols even where the study used another organism, and not in the table's order.

Column: 41419_2017_32_MOESM1_ESM.docx-0-Unnamed_0
Caption: detected at P6 and was maintained to P8 in MSC3. See also Supplementary Fig. **1S**  Supplemental Information
Genes (9): SOX2, BGLAP, GAPDH, COL1A1, GATA4, NANOG, SOX9, POU5F1, KITLG

Column: 41419_2017_32_MOESM1_ESM.docx-1-Gene
Caption: detected at P6 and was maintained to P8 in MSC3. See also Supplementary Fig. **1S**  Supplemental Information
Genes (10): CDK1, E2F1, BRCA1, GAPDH, AURKB, MCM10, H1-1, H3C2, CCNA2, UBC
